Paper: PMC3403498
Gene lists read by software from the paper's tables and supplementary files (Rummagene). Names were converted to human gene symbols, whatever the organism studied; row order is not kept.

Column: JST2012-125295.nxml--Gene_symbol
Caption: The AJ can conceptually be divided into four layers (**Table 2**)  Targets of phosphorylation in AJTransmembraneCDH1PVRL1Cadherin- or membrane boundCTNNB1EZR, RDX, MSNCTNND1JUPPARD3Secondary adaptorsCTNNA1VCLLIMA1VASPSHC1Actin and actin regulatorsACTN1CTTNACTBGTPASE regulatorsPI3KRAPGEF1ARHGAP35ARHGAP32TIAM1VAV2
Genes (19): ACTB, ACTN1, ARHGAP32, ARHGAP35, CDH1, CTNNA1, CTNNB1, CTNND1, CTTN, JUP, LIMA1, NECTIN1, PARD3, RAPGEF1, SHC1, TIAM1, VASP, VAV2, VCL
